Paper: PMC3733014
Gene lists read by software from the paper's tables and supplementary files (Rummagene). Names were converted to human gene symbols, whatever the organism studied; row order is not kept.

Column: fnmol-06-00019.nxml--Genes
Caption: an etiologically heterogeneous disorder in that no single genetic mutation accounts for more than 1–**2**  Examples of ASD-associated human genetic variationsMETWNT2rs3779547, rs4727847, rs3729629RELNEN2/ ENGRAILED-2HOXA1CHD8GRIK2 (GluR6)GRM8GRIN2A (GluN2A)GRIN2B (GluN2B)GABRB3Transmission disequilibrium5-HTTTPH2NRXN1L18Q, L748I, rs1045874NLGN3NLGN4SHANK1SHANK2R443C, R598L, V717F, A729T, E1162K, G1170R, V1376I, D1535N, L1722PSHANK3CNTNAP2rs779475Nonsynonymous variants, I869Trs17236239ILRAPL1OPHN1SYNGAP1TM4SF2
Genes (18): CHD8, CNTNAP2, GABRB3, GRM8, HOXA1, MET, NLGN3, NLGN4X, NRXN1, OPHN1, RELN, SHANK1, SHANK2, SHANK3, SYNGAP1, TPH2, TSPAN7, WNT2
